Gene lists read by software from the paper's tables and supplementary files (Rummagene). Names were converted to human gene symbols, whatever the organism studied; row order is not kept.

Genes (125): ACAD9, ADAM9, AGRN, AIM2, ALOX5AP, ANKH, AOC2, AOC3, APMAP, ATP9A, AVIL, B3GNT8, BPI, CAMP, CCDC146, CD177, CD300H, CDKN1C, CHI3L1, CIMAP1B, CKAP4, CLEC4D, CMPK2, CPNE2, CXCL10, CYP27A1, DDIT4, DDX60, DHX58, EIF2AK2, ETV7, EXOC3L1, EXOSC4, FAM20C, FKBP4, GADD45A, GATA1, GPBAR1, GPR84, GRAPL, HERC5, HERC6, HES4, HFE, HIP1, HSPA1A, HSPH1, IFI27, IFI44, IFI44L, IFI6, IFIT1, IFIT2, IFIT3, IFIT5, IL15, IRF7, ISG15, IVNS1ABP, JUP, LGALS2, LMNA, LTF, LY6E, LYSMD2, MAFF, MAP1LC3A, METTL5, MMP8, MMP9, MRC2, MS4A7, MX1, MYO7B, NAIP, NEURL1, NLRP6, OAS1, OAS2, OAS3, OASL, OAT, PARP12, PDE4D, PFKFB2, PFKFB3, PGLYRP1, PLIN2, PNPLA1, PNPT1, POLR2J3, RABGEF1, RALGDS, RASA4, RIGI, RILP, RSAD2, RSBN1L, RTP4, RUNDC3A, SEPTIN4, SLCO4C1, SLFN5, SMIM1, SPATC1, SPATS2L, SPECC1, SRGAP2B, SRGAP2C, TAGLN, TCN1, TENT5A, THBS1, TIMM10, TLR7, TMEM86B, TNFSF10, TNNT1, TOR1B, UPK3BL2, VEGFA, VNN1, XAF1, ZCCHC2, ZNF703
Column: 41467_2024_46416_MOESM8_ESM.xlsx-Human-Human

Paper: PMC10918175
